Paper: PMC2725113
Gene lists read by software from the paper's tables and supplementary files (Rummagene). Names were converted to human gene symbols, whatever the organism studied; row order is not kept.

Column: 1755-8794-2-46-S3.xls-Sheet1-Unnamed_6
Caption: gene expression of sets of 1 to 10 genes with error rate range between 0.**3**  Additional file 3Supplementary Table 2. FLPs/FTPs whose performances are similar to the performances of the best FLP/FTP described in the main text  Click here for file
Genes (8): BMP3 HADH KHDRBS2 MED16 PCOLCE2 RHBG TAF4B TBC1D8

Column: 1755-8794-2-46-S3.xls-Sheet1-Unnamed_7
Genes (14): BMP3 CLCN4 CSF2RB FPR2 HINT1 KCNAB1 KHDRBS2 MED16 MSRB1 OR1E1 PCOLCE2 RPS6 SOD1 SULT1C2

Column: 1755-8794-2-46-S3.xls-Sheet1-Unnamed_8
Genes (34): APOBEC3A ASAH1 BTK CD82 CNTNAP2 CPO CSPG4 DNAJC1 DNTTIP2 DUSP4 FPR2 FRMD4B G3BP1 HADH HPS1 IL15 LYN MCOLN1 MED16 METAP1 MICA MOCS2 MSRB1 MYBPC2 NSA2 PCOLCE2 RHBG RNF111 RPS6 SMARCA1 TAF4B TSG101 TSR2 USP32

Column: 1755-8794-2-46-S3.xls-Sheet1-Unnamed_9
Genes (20): AKR1B10 ATP11A CD82 CLCN4 CNTNAP2 CSF2RB CTNNAL1 DIAPH2 ENPP3 HADH LYN MECOM MED16 RHBG RHOT1 SLC17A3 TAF4B TRIM22 UEVLD WSB1

Column: 1755-8794-2-46-S3.xls-Sheet1-Unnamed_10
Genes (23): ATP2B2 CYP26A1 DPEP1 EED ENPP3 FLT1 GCNT4 H4C13 ITGA10 MECOM MEF2A NKX3-1 OR1A2 PSG6 RHOT1 SCARA3 SLC14A2 SPN SULT1C2 TGFB2 TMEM131L TP63 UGT2B15

Column: 1755-8794-2-46-S1.xls-Sup_Table_1B_-_Predictive_genes-Unnamed_1; 1755-8794-2-46-S4.xls-Sheet1-Unnamed_1
Caption: withdrawal, and were at least one year after treatment with cyclophosphamide (see Additional file **1**)  Additional file 1Supplementary Table 1. The previous treatment of each patient and the number of days between the previous treatment and blood sampling; the expression levels of the predictive genes across all analyzed patients and the number of days till the next relapse for each of the patients  Click here for file
Genes (17): CA2 CLCN4 DYNC2H1 FPR2 G3BP1 IL24 KHDRBS2 PCOLCE2 PDCD2 PPFIA1 RHBG SMARCA1 SPN TAF4B TGFB2 TP63 TRIM22
